Paper: PMC9178255
Gene lists read by software from the paper's tables and supplementary files (Rummagene). Names were converted to human gene symbols, whatever the organism studied; row order is not kept.

Column: Table_4.DOCX-0-PI
Caption: and <25%, important indicators (≥25% and <75%), and extremely important indicators (≥75% and ≤100%) (**Supplementary Table 4**)  Click here for additional data file
Genes (5): APEX1 SOD1 PPOX CAT TFF2
